Paper: PMC11367854
Source: Rummagene, which extracts columns of genes from supplementary tables. Genes are given as human symbols even where the study used another organism, and not in the table's order.

Column: 13287_2024_3890_MOESM1_ESM.docx-0-Target
Genes (12): CPM, SOX2, TUBB4A, SCGB1A1, CDH1, NCAM1, CD47, NGFR, CXCR4, DPP4, SOX9, NKX2-1

Column: 13287_2024_3890_MOESM1_ESM.docx-2-Gene
Genes (10): SFTPB, SOX2, ACTA1, CDH1, SFTPC, FOXJ1, MUC5AC, NKX2-1, SOX9, SCGB1A1
